Source: Rummagene, which extracts columns of genes from supplementary tables. Genes are given as human symbols even where the study used another organism, and not in the table's order.

Genes (57): LBP, WIF1, IGFBP2, MMP7, TFF2, MMP13, FGFBP1, SFRP2, A2M, MMP17, TFF3, IGFBP7, F2, MEP1B, SFRP1, SFRP5, LEFTY2, MMP3, MMP2, CTSD, LEFTY1, MMP9, CMA1, BMPER, F11, CTSB, IGFBP6, SERPINA5, SOSTDC1, DCN, LTBP1, CER1, MMP1, GDNF, IGFBP3, CFD, KLKB1, SERPIND1, F10, CFI, MMP8, TFF1, CTSL, NOG, C3, SFRP4, ADAM12, FURIN, ADAM9, ACE2, IGFBP5, ST14, CHRD, PCSK1, IGFBP1, MEP1A, ICOS
Column: 1752-0509-4-154-S13.XLS-Sheet1-GM_List
Caption: not GR. Lists of genes within each hierarchy class is given in Additional file **13**  Additional file 13Additional Table 2. List of genes within each signaling hierarchy  Click here for file

Genes (268): LTB, IL19, IL17D, C5, BMP8A, CCL21, CCL19, TNFSF4, CCL4, IL13, FGF3, ANGPT1, CCL22, AMH, LPL, FGF18, IL36A, PTN, FGF5, FGG, FLT3LG, CTF1, VGF, SECTM1, FGF1, FGF23, IFNA10, BTC, EGF, TGFB3, TGFB2, PGF, NODAL, CX3CL1, CXCL13, INHA, CXCL5, IL22, IFNA4, TXLNA, CCL1, SCGB3A1, CCL15, IL17B, TSLP, ARTN, TNFSF9, CCL11, BMP15, CCL13, IFNL2, HBEGF, IL32, NRG1, IL25, IFNA7, BMP6, WNT5A, CCL2, IFNB1, GDF9, PDGFA, TNFRSF11B, IFNA6, PF4, CMTM8, INHBB, FGF10, IL20, CCL3, LAMA1, CCL25, FGF6, LAMA2, GDF10, TNFSF13B, IL2, TNF, KITLG, WNT1, PDGFC, FAM3B, IL26, GREM1, TNFSF18, MBL2, IFNA14, CLCF1, MSTN, IL6ST, IL21, XCL1, INHBE, GDF2, IL34, TNFSF10, IL36B, ANGPT4, LTA, CCL17, CCL7, EDA, IGF1, IL7, FGF19, BMP1, LAMA4, VEGFD, GDF15, GDF1, TNFSF8, BMP3, LAMA3, NRG2, LEP, BMP5, GRN, FGF21, PDGFB, AREG, CXCL9, CXCL12, PLA2G1B, DKK1, GH1, PDGFD, FAM3C, CSF2, BDNF, IL10, TNR, CMTM4, THPO, IFNA17, CSF3, IL1A, GDF5, IL17F, AIMP1, CCL18, NTF3, IL6, NXPH1, CCL26, LIFR, VEGFB, TNFSF13, CD40LG, PCSK1N, FGB, IL17A, CCL8, SPP1, TGFA, CMTM3, OSM, NTF4, TNFSF12, HGF, NRG4, ASIP, CMTM2, LAMA5, IL3, CXCL10, IL11, NRG3, FGF17, IFNA2, NGF, IL6R, REN, FGF2, FGF22, IL27, EREG, GRP, IFNA21, IL5, IL24, SLIT2, IFNL3, CCL16, IL17C, CMTM6, AGT, IL33, CCL27, IL18, BMP8B, VEGFA, BMP7, IL4, INHBA, GDF3, IL12A, IFNA13, CXCL11, FGF16, MIF, FGA, IL16, TNFSF14, IFNA16, IFNL1, XCL2, IGF2, TGFB1, WNT7A, FGF4, PPBP, NAMPT, IL36G, FGF9, CD70, GPI, CCL24, FASLG, INHBC, IL23A, IL15, IFNW1, GREM2, IL31, CCL20, IFNA8, JAG1, TNFSF11, KNG1, CCL5, GDF6, IL1RN, CCL23, BMP4, CXCL2, GDF7, SCG2, FGF7, ANGPTL7, IL9, IFNA5, BMP10, CMTM7, EBI3, CXCL6, FAM3D, IL38, VEGFC, CMTM5, IL36RN, IFNE, FGF20, CSF1, IL12B, IL37, LIF, SLURP1, CCL14, CXCL1, CXCL8, IFNG, TNC, TNFSF15, ADIPOQ, IFNK, CMTM1, IL1B, BMP2
Column: 1752-0509-4-154-S13.XLS-Sheet1-SF_list
Caption: not GR. Lists of genes within each hierarchy class is given in Additional file **13**  Additional file 13Additional Table 2. List of genes within each signaling hierarchy  Click here for file

Genes (1000): NCR2, NOTCH3, OR51L1, FPR2, OR4C13, OR11H4, HCAR1, OR10W1, FCRL3, OR5AK2, MC3R, INSR, OR6S1, TLR2, ATRN, OR8S1, OR7D2, OR51F2, OR2I1, OR1M1, CD160, KIR3DL1, BMPR1A, OR2L13, AGTR1, OR4N5, ADRA2A, OR4C15, OR5B3, FGFR4, CCR9, OR4A5, OR2AG1, IL36R, GPR15, GRIA4, GRPR, GPR119, FCAMR, NPSR1, OR5AS1, OR2T27, OR10AD1, PROKR1, VN1R3, OR11L1, NMBR, IL9R, P2RY13, LRP6, S1PR4, S1PR2, TACR1, LGR4, OR1E2, OR6J1, OR13C5, TREM2, SLC20A2, OXTR, OR51A4, OR2AG2, CD300LB, TLR9, OR52P1, ACVR2B, OR7C1, OR8U1, IL7R, OR6C75, CD4, OR52E1, OR7E24, OR2G2, OR14A2, OR6C74, TRPM1, OR4F21, OR51B6, OR7G2, OR4A47, OR4K1, RTN4RL1, CLEC2A, OR52N2, ITGA2, TRB, TLR3, OR51I1, OR6P1, OR1L6, OR2T4, NRP2, OR1J2, FGFR3, MAS1L, OR2K2, OR8D1, OR4C16, IFNGR2, OR5D14, PTGDR2, OR5D16, PTGER4, FCGR2C, OR8H3, OR5K1, F2R, KIR2DL1, OR1L8, CLEC2D, OR9I1, CD3G, OR52N1, OR8K5, P2RX5, OR4N4, TLR1, OR1S2, OR14I1, GPR61, LILRB5, EDAR, OR2T7, CX3CR1, CXADR, OR2B8, OR10A5, FPR1, CD33, HTR2A, FCAR, OR5AN1, GRIN3B, P2RY6, MRGPRF, OR5AC2, EDNRA, PTGDR, OR10D3, OR2T33, MPIG6B, INTS6, OR13H1, OR10P1, OR10G3, AVPR2, NFAM1, GPR156, PTPRT, OR51Q1, ANTXR2, OR10G6, LIFR, OR1L1, OR2B6, OR52J3, OR4F17, IGSF6, GRIN2D, OR2M3, TNFRSF25, IL4R, IL6ST, OR5D18, OR2T6, HCRTR1, GABBR1, STAB2, OR2A14, GPR171, OR51S1, HTR1F, HRH4, CD3D, OR8G5, IL10RA, OR5AL1, HRH2, OR10A7, OR6K3, OR9G1, C5AR2, ITGB3, OR5T2, APLNR, NCR1, OR52I2, OPRK1, OR2W1, KLRC3, OR13C4, OR52E5, GPR6, GPR33, OR14C36, CHRM3, SSTR1, GRM3, GPR146, GPA33, OR52W1, CD7, OR5B17, GABBR2, OR4Q3, OR2H1, OR2A12, OR10G9, CLEC12A, SSTR2, GPR37L1, VLDLR, SIGMAR1, HTR1B, OR10Q1, LILRA3, OR56A5, OR11G2, UTS2R, PTPRN2, OR6C76, OR1D2, OR4E1, OR7A5, OR1K1, ITGAV, SARM1, KIR2DS5, LTB4R2, GALR2, OR4E2, GPR158, GPR84, OR56B1, EPHA3, OR4S2, ACKR3, OR51B5, OR51F1, OR8J1, BDKRB1, OR2C3, GP1BB, PAQR8, IL1RAPL1, OR10A2, CCRL2, FCRL1, NMUR2, OR4C45, OR8J3, OR6T1, ERBB3, GPR174, PTGER2, MLNR, P2RX7, VN1R1, TAS1R1, OR5W2, OR1G1, OR2V1, EFEMP2, CNTFR, OR11H2, GALR1, GPR27, CCR3, RET, TFRC, OR1D5, LILRB2, CD300LG, TSHR, OR4C5, OSCAR, KIR2DS1, CCKAR, OR5L1, TNFRSF1A, OR5H1, LILRA1, SIGIRR, LRP1, OR5M3, OR3A3, GPR161, GP6, OR11H12, GPR101, CLEC1A, GPR148, OR4B1, HTR1A, TREML2, OR56B4, OR52K2, OR11A1, OR2C1, OR6C65, OR1D4, OR5V1, MRGPRX2, OR14A16, TAS1R3, OR7C2, KIT, KIR2DS2, OR10V1, OR4D5, ADORA2B, OR4M2, CD69, F2RL2, RXFP1, OR2J1, OR10C1, OR13F1, OR2M7, ILDR1, OR8D2, CD79A, OR6C3, CD247, OR4Q2, CHRM2, OR4A15, AGER, OR8U8, GPR22, IL18R1, F2RL3, PVR, ZP3, RTN4RL2, OR5AP2, OR1J1, OR4D10, GPRC5C, GPR139, IL1RAP, OR10G4, NETO1, OR5L2, OR5M10, GRM6, OR2Z1, OR2A4, LPAR5, IL2RB, M6PR, OR10G7, OR51A2, CCR1, OR1S1, ADORA1, TGFBR2, KLRB1, OR7D4, TLR8, OR5H2, S1PR1, OR4C11, RYR2, FFAR4, OR2A42, GPR153, OR10K1, KIR2DS4, TNFRSF14, OPRL1, OR4K14, ZP4, S1PR3, GRIK3, OR4A16, FFAR2, EPHA10, ICAM1, OR8B12, FFAR3, LILRB1, OR1Q1, KIR2DL2, OR13G1, IGSF11, OR8U9, OR13C9, MS4A1, MRGPRD, CD1D, OR12D3, NPFFR2, KIR2DL3, TACR3, EDNRB, GPR68, SSTR3, OR11H6, CCR10, OR10J4, MC4R, OR2Y1, OR1L4, CD93, GPR82, RAMP1, FLVCR1, RYK, FCGR2A, FCGR3A, OR2F2, MAS1, OR2S2, HRH3, OR6Y1, OR2M4, GFRA3, OR2M5, PLXNA3, MRGPRX3, OR8B8, QRFPR, GPR4, OR52A5, OR8B4, OR52M1, LPAR4, OR1C1, CD3E, GPR26, OR6B1, GPR45, KRT1, TYRO3, HTR2B, OR7G3, OR10A3, CD300E, CDHR1, OR2A25, VN1R5, EPHA8, TREM1, TBXA2R, OR51G2, OR6Q1, GPR32, NPBWR1, OR9Q2, OPRM1, SSTR4, ADRA1A, LILRB3, LPAR1, OR8I2, THBD, OR2V2, CXCR3, MRGPRE, OPRD1, KIR3DL3, GRIA1, ADRA2B, HRH1, DRD5, OR10A4, OR4K15, OR2B2, LILRB4, OR10J1, FCRL2, OR51B2, ADORA2A, OR8H2, OR52B4, OR4X2, OR4D1, P2RY14, IL1R1, MRGPRX1, GPR142, NTRK1, CLEC4A, TAS1R2, TNFRSF17, VN1R4, KISS1R, TLR4, TAAR9, OR2T2, LYVE1, OR51V1, P2RY11, KIR3DL2, OR9G4, OR52E2, UNC5A, FCER2, OR1B1, KIR2DL5A, OR4C6, FGFR1, OR8D4, OR10H2, PLXNC1, TNFRSF10D, GNRHR, OR51T1, CLEC4M, CXCR2, CRLF2, OR2A7, LMBR1L, ITGB2, OR2G6, RXFP2, GPR152, CD79B, OR2T34, OR8U3, GPR20, OR8B3, UNC13B, OR5K3, EPHB1, OR52E4, GPR65, GHR, OR4S1, GRIA3, MC1R, OR13D1, OR2AJ1, F2RL1, KIR3DS1, CMKLR2, OR2B11, OR52L1, KIR2DL4, BMPR1B, OR9K2, GRIK2, OR2D3, LPAR2, ERBB2, GPR52, KIR2DL5B, GPR75, GPR31, OR8G1, TAAR6, TRA, GPR17, OR5K4, OR52R1, OR5H15, MCHR2, GALR3, FCGR1A, GRM7, GRID2, TFR2, TGFBR1, OR10R2, OR2T5, GRM5, CD72, OR4F5, PTAFR, EVI2A, CCKBR, OR4D2, NPY5R, OR5T1, CD209, GPER1, RAMP2, LRP8, PROKR2, GPR160, OR5I1, SORL1, NTSR1, OR1A2, OR6V1, OR5B2, MRC1, FCGRT, OR5J2, TLR10, ADRA1D, GRIN3A, OR2T12, OR9A4, OR2AT4, ABCC8, P2RY12, CD44, HYAL2, OR6C6, ANPEP, GPR183, HTR4, TLR6, KLRC1, OR2F1, IL17RC, TAAR5, ROR1, OR1E1, GPR83, JMJD6, GRIN2A, OR2T35, TIRAP, OR5D13, GPR151, CSF1R, CD200R1, OR6C2, OR52E8, LAIR1, GABRQ, OR10G8, DRD3, GPR141, OR5AR1, TLR5, OR4M1, OR8K3, OR2AP1, RXFP3, GPR149, GPR135, OR5M9, OR52N5, SLAMF6, OR2D2, P2RX4, OR4D9, OR1I1, OR8B2, S1PR5, TAAR1, OR6M1, C3AR1, OR6B3, GPR150, OR7G1, GRIN1, BRS3, OR6N1, TAAR2, SPN, FCGR2B, GRIN2C, GPRC5D, P2RY10, GPR176, MCHR1, LDLR, TRHR, GPR179, CD38, P2RX6, OR5M1, DRD4, HCAR2, FAS, RTN4R, CSF3R, SSTR5, FCER1A, OR56A3, CLDN3, OR2H2, CD300C, RELT, OR5A2, OR2G3, OR1A1, OR6B2, HTR6, OR5B21, BCAM, OR13C3, GFRA2, TNFRSF10C, GFRA4, SEMA6D, OR2L2, OLR1, LGR5, OR1N1, OR5H14, GHSR, NPY2R, OR2A5, OR52B6, OR5B12, GPR87, OR5P3, KLRC2, NTSR2, OR52K1, OR52I1, OR4F6, OR5H6, OR56A1, ADRB3, CD300LF, GRIN2B, CSF2RA, OR4K2, ADRB1, OR1F1, AVPR1A, FOLR2, LTK, HBEGF, P2RY2, IL10RB, LHCGR, OR2J2, PLXND1, OXGR1, FGFR2, OR4D11, GPRC5A, OR5M11, GPR85, OR6C70, GFRAL, LPAR3, CASR, PTPRK, FGFRL1, BMPR2, OR13J1, OR4K13, IFNAR2, GPR35, NPBWR2, NISCH, FCGR3B, SCARB1, OR5F1, OR6X1, OR14L1, TNFSF11, KIR2DS3, HTR1D, OR14J1, GPR18, LGR6, TEK, OR52H1, NCR3, XCR1, CCR7, FOLR1, OR11H1, OR13A1, OR6K6, OR2M2, GPR25, OR56A4, NMUR1, GPR173, GPRC5B, OR51A7, AGTR2, SEMA7A, PTPRR, APOBR, OR52N4, OR10H1, PILRA, OR11H7, OR51G1, OR51D1, IL1RAPL2, OR4L1, IL17RB, OR2L8, OR12D2, OR5T3, CLEC1B, OR10S1, NPTXR, GPR19, OR5C1, OR3A1, STAB1, OR2T29, FLT1, TICAM2, OXER1, CCR4, OR2AK2, CHRM4, AVPR1B, ADRA1B, PTGFR, OR6C4, GPBAR1, SIGLEC8, OR10AG1, MTNR1A, NPFFR1, BDKRB2, OR4F15, IL31RA, ENG, HCRTR2, OR6F1, GRM4, GPR63, CD46, EBP, OR2T8, NRP1, OR10G2, GPR34, IL18RAP, OR4C46, TREML1, OR10Z1, IL6R, GPR162, OR52D1, OR7A17, MRGPRX4, FPR3, OR4K3, OR10J5, HTR2C, RXFP4, OR2T1, OR4C3, OR4C12, OR5P2, P2RY1, GRM2, DRD2, FCRL4, MRGPRG, GPR37, EGFR, TNFRSF12A, OR8K1, GPR55, OR6A2, OR10X1, OR52E6, TAAR8, OR2AE1, GPR132, OR3A2, OR6K2, PTGIR, LPAR6, MYD88, TNFRSF18, GRID1, GPR62, OR4P4, CCR2, GPR50, SUCNR1, P2RX1, CHRM5, IL17RD, STRA6, OR1N2, OR4K17, ACVRL1, CCR6, IL23R, HTR7, OR51I2, TNFRSF8, OR10AC1, TRG, CD180, OR10A6, P2RY4, OR5AU1, FCRL5, OR9A2, CMKLR1, ADORA3, OR56B2, OR51M1, IL2RA, VN1R2, ADRA2C, RAMP3, HCAR3, OR2W3, PDCD1LG2, OR8A1, CD84, CLDN4, CHRM1, C5AR1, GPR3, OR13C8, OR9Q1, SORT1, OR51E2, OR10T2, NPY1R, TLR7, OR4N2, FCER1G, LAG3, OR2T3, OR2T10, OR13C2, FSHR, GPRC6A, CD300A, GPR12, OR9G9, CYSLTR2, GPR39, OR10H4, OR6C1, MC5R, OR4X1, CNR2, DRD1, RYR1, TNFRSF1B, PTGER1, OR5M8, TNFRSF10B, OR2T11, OR2J3, OR2L3, GPR88, OR2A2, CYSLTR1, TACR2, GRM8, PLA2R1, OR10H5, GPR21, OR8H1, P2RY8, PRLHR, OR10K2, OR4D6, SLAMF1, LTB4R, OR10H3, OR7A10, CXCR5, NPR2, LSR, CD274, GPR78, OR6N2, NOTCH2, SEMA4F, FFAR1, ITGAL, DNER, GRIA2, IL27RA, GRIK5, OR1J4, GRIK4, HTR1E, TRPM5, GRM1, OR4F29, KLRD1, ITGA2B, OR1L3, MTNR1B, OR2L5, OR5A1, HTR5A, CD40, MC2R, OR52B2, CD27, OR51B4, CLEC12B, OR51E1, CNR1, OR6C68, OR5K2, IL13RA1, OR4K5, GRIK1
Column: 1752-0509-4-154-S13.XLS-Sheet1-GR_list
Caption: not GR. Lists of genes within each hierarchy class is given in Additional file **13**  Additional file 13Additional Table 2. List of genes within each signaling hierarchy  Click here for file

Genes (354): GRB10, GPRASP2, IRAK3, PDGFRB, GRK6, PLD1, PIK3C2A, TEC, EIF2S1, RASD2, TNFRSF11A, MAP2K3, IRS1, SH3GL2, JAK3, SH2B1, SPTBN2, FBXO24, PTK2B, CASP3, PXDN, TGFBR3, MAPK1, BMX, FADD, PRKG1, NCK2, BCAR1, GPRASP1, PROS1, NCK1, PPP2R5D, KDR, EPS15, RGS2, PDZK1, GRK2, CEBPB, SH2B3, PRKG2, PAK4, DTX4, PRKAR2A, TGM2, EIF2S2, BTK, RASL12, PTPN6, MAPK8IP1, CSK, NCAPD2, CDH2, JAK2, DAPK2, GNAO1, MAP3K14, IRS4, MTOR, RHEBL1, PAK1, RAB6B, GNA14, ARHGAP26, JAK1, SMURF2, SHC2, ARHGEF5, PPP2R1B, ASAH1, CACNA1A, IKBKG, MAP3K7, RGS16, CASP8AP2, PLD2, TRAF6, PPP2R2C, DOK4, SCAMP3, CTNND1, DTX3, IRAK4, CDH1, CAMK2D, GAB2, MAP4K1, SH3BP2, GNB1, GCC1, PLXNB2, NFKBIA, PLCB1, DOK2, HGS, AP2S1, PPP2R2B, MAP4K4, PIK3R5, FYN, PKIA, GNAI3, SH3GL3, SOCS5, MAP2K6, RAB25, RHOA, DOK6, ACTN3, NF2, SMN1, STAMBP, YES1, PLXNB1, CALML3, SCAMP1, EPHA2, PRKACG, SOCS6, FBXO34, DLG1, RAN, EZR, RAB34, CPB2, IRAK2, BCL2, PTK2, GNAL, PICK1, RAP2A, DTX2, GNA15, IKBKB, PRKAR1A, GNA13, PXN, TRAF5, PPP2R2A, EIF2S3, LYN, MAPK9, FBXO3, GAB1, PPP2CB, PPP2CA, PRKAR1B, MAP2K7, CHUK, CALM3, MAPK8IP2, IER3, DOK3, SELE, GRK3, ARF4, HCK, TRAF3, EPHB4, DLG4, FABP4, MAP2K5, RABGEF1, NRAS, SNAI1, RAB13, CALM1, RHOH, DAPK1, MAPK12, TRAP1, CASP2, ITGB1, SMPD1, ARF6, DOK5, TICAM1, CAMK2G, TNS2, FER, MAP3K8, SHC1, PDCD1, DAXX, MAPK8, SNTA1, DOK1, SHC4, IFT54, SH3KBP1, ERBIN, RHOJ, RIPK1, VAV2, CAMK2N1, CALM2, MAPK11, RAB33B, RASSF1, GRK5, GRB14, CASP10, ILK, CD226, ABL2, ADRB2, GNA12, LCK, CD36, TRAIP, GNGT1, TNK2, SRC, PIK3CA, PIK3C2G, RAC3, YWHAZ, GNG12, RAB38, SOCS3, GRB7, CRK, GNAI1, MAPK7, RASGRF1, SPNS1, GNAQ, ARHGEF7, IRAK1, MUC1, PLXNB3, PTEN, SOCS1, RIPK2, TRADD, RHOD, RAB11FIP2, ARHGEF1, PLCG2, CBLB, RHOG, PRKCZ, PTPN11, RABAC1, DVL1, TRIO, LIMK1, EFNB3, PROC, PLCG1, EPHA4, FRS3, TRAF2, ARHGEF6, IRS2, MAP3K5, STAM2, EPB41, DLG2, NOS2, FGR, CRKL, RPS6KB1, KRAS, PTPN1, NMI, ZAP70, MAP3K1, RAB3B, MBP, ARIH2, H3-3B, PIK3C2B, RAF1, TAB1, GNAS, JUP, PIK3R3, RGS12, PRKCB, GRB2, ACTA1, RIPK3, RND1, CASP8, SDCBP, ARF1, CBLC, MAP2K4, PIK3CG, BID, MAPK3, PIK3R1, PRKCD, ABCA1, RELA, GIPC1, SHB, PRKCA, MAPK10, AKAP13, RHOBTB1, RASA1, SYK, ABL1, RAC2, H3-3A, PRKAG1, KLK3, BCL10, TYK2, SOS2, PRKACB, HRAS, ARRB1, DTX1, CALML5, AKAP8, SOS1, PIK3CB, FRS2, RAC1, RALBP1, RASA4, CISH, GNAZ, FBXO44, MAP4K2, EPS8, MAPK13, ERBB4, RABGAP1, VAV3, PPP2R1A, RABGGTA, STX3, NGEF, GNA11, ARHGAP15, MAPK14, PIK3CD, TRAF1, LRRFIP1, NSMAF, PIK3R2, EEF1A2, INPPL1, PRKAR2B, DLG3, GNAI2, SHC3, ARRB2, DTX3L, SH2B2, CALML6
Column: 1752-0509-4-154-S13.XLS-Sheet1-RS_list
Caption: not GR. Lists of genes within each hierarchy class is given in Additional file **13**  Additional file 13Additional Table 2. List of genes within each signaling hierarchy  Click here for file

Genes (842): TLN1, IL20RA, TAL1, VANGL2, CCDC6, EIF4G1, ADSS2, IFNLR1, HLA-DRA, LLGL1, ITPKA, CDC42BPG, PPP3CC, PTMA, PLG, RGS7, PELI3, PLXNA2, SLPI, RRAS, PDE1C, PARD3, HES1, BCAP31, PELI1, DDX5, PHKB, TRAF4, LIMK2, AXIN1, MAP1B, RPS6KA1, PAK3, RAD21, RALGPS1, RAP2B, CNN1, COPA, PAK6, CDKN2A, TOB1, BIRC3, ADCY4, KRT18, CCR5, PAM, TEP1, FES, MPL, APC, F11R, GABRR1, ACTC1, PTPN22, PSMB9, SOD2, EIF6, PLCB2, PHKG2, PSEN2, CDKN1A, MYB, IL2RG, CDC25B, PLCE1, GSK3A, TP53BP1, IFITM3, MKNK1, APP, VIM, MRPL11, PAK2, CDK5, PRKAG3, KCNJ1, SPRY4, ABCB1, WEE1, ADCY9, RAP1GAP, CSNK2B, CTLA4, FARP2, ADA, LMNB2, AFDN, RAB4A, DBH, MAPK15, SPHK1, ABLIM2, NFKBIB, UBTF, HBB, LCP2, TAB3, PCYT1A, CD5, STMN2, FGD1, JMJD7-PLA2G4B, NOS3, RAD51, CFB, PTPRF, NANOS3, MAP2, SYNGAP1, CPT1B, ADAR, DFFB, CASP9, CYP17A1, SCNN1G, EEF2, PPP1R17, PIP4K2C, BCO1, ARHGEF2, CAMK2B, BCL2L11, HES7, DGKZ, FSCN1, MRAS, HSD17B8, FAF1, NCOR2, MUC5B, CYTH3, AKR1C2, COX5B, VCL, SMURF1, AKAP3, TNFAIP6, EIF2AK2, TOM1L1, DUSP6, GSTP1, PYGM, PIP5K1A, SF1, MAP3K10, CYTH2, CYTH4, PLCB4, G6PC1, GKAP1, DLK1, COL1A2, NLK, SOCS7, NAIP, CEP55, CARD14, SOCS4, PLA2G12B, IL13RA2, PSIP1, FLT3, ACACA, VCAM1, EDN1, SGK1, SPRED1, NFKBIE, EIF4B, IFITM1, MYLK, KDELR1, F5, BCL2A1, PLN, ULK1, PCK2, PLA2G12A, RBL1, PIP4K2A, RPLP2, CD82, UGT1A6, BIK, JAM2, PLSCR1, NCAM1, PPP1R14A, PSEN1, PRKCE, HMGB1, SERPINF2, SF3B4, KPNB1, CTTN, PIGR, ADD2, PIP4K2B, S100A9, SPAG1, ITGA1, SNAI2, MAG, MAP3K3, MT2A, TRPC3, GOLGA3, HLA-G, NGFR, SPHK2, CRYZ, IL11RA, EFNB1, SLC1A3, HSP90AA1, AGXT, OCLN, RDX, EEF2K, PDC, TBK1, IFNGR1, GAP43, DSG3, SPRY2, PAX5, VAMP1, PKMYT1, AKAP5, ACTG1, RAB5A, SDC3, ARHGAP33, NAT1, RAPGEF4, HNRNPU, VIP, ADCY6, IRAG1, TRPV4, PFN1, FATE1, PDGFRA, PTPRN, CDC42EP1, PLAA, PTBP1, SERPINA3, STX1A, ISG20, KEAP1, NEFM, RAB11FIP3, RGS19, MS4A2, TWIST1, ANXA2, RGR, KCNE1, MITF, MAPKAPK2, PELI2, MAP2K1, NRGN, TNNI3, CFL1, EIF4E, PHKA2, TYR, CRIPT, CDKN1C, CXCR4, DNM1, CSF2RB, TCF7, CRIP2, ATP2B2, NLGN1, DIAPH2, TRRAP, ACTN2, KRT16, KCNA1, CYTH1, RASSF5, PYGB, AXL, PRKAB2, CD86, EIF3A, CD163, PLA2G5, IFNA1, GOLGA2, ACTB, SPTAN1, HBG1, KPNA2, DFFA, LMNB1, HDAC3, ARAF, BMF, KAT5, DAB2, CCND3, PPARGC1A, TUBA4A, SEMG2, SH2D2A, PSME3, HSD3B1, MAP3K9, PLCB3, VASP, GAB3, CDK4, IL21R, ACTA2, TXK, MICA, AKT2, LEPR, STK11, IQGAP1, NEDD4, DUSP3, DOCK3, PPP1R1A, CDC25A, DIABLO, BIRC2, CAPG, GBP1, CASP6, SYN1, RASA3, ARHGAP1, PHKG1, RFC1, WAS, FZD4, PTPN12, PRKD1, SPRY3, EPS8L2, ACIN1, ATP2B1, ROCK1, IL20RB, MPZL1, CSNK2A2, DAAM1, SERPINE1, GPM6A, CDK5R1, NCOA3, FHL2, SEMG1, BRAF, PTCRA, PRKAA1, CORO1B, ITPR1, YWHAB, EEA1, RASSF2, NDE1, ITGB4, CIITA, PIP5K1C, TRIM37, AXIN2, PLK3, PRKACA, GSN, CDKN1B, PLA2G6, PPP3CB, MAL, RASGRP2, KCNB1, KCNIP3, PRKAB1, HIF1A, PDE1A, PPP1R9A, RALGDS, GJA1, EXOSC5, SYT1, HMOX2, HLA-DPB1, TIAM1, REPS1, CCNA1, RASGRF2, BAK1, SAA2, SDC4, IL5RA, CABIN1, CASP14, PLAUR, PAK5, AP2M1, DVL2, RABEP1, VANGL1, PACS1, PKN2, CCNE1, POU2AF1, CFL2, CYBB, RAB1A, BCL2L1, EIF4G2, PRKCI, RAPGEF1, PIK3AP1, LAT, MAT2A, TRPV6, RPS6KA4, GAS2, PENK, RBP1, MAPKAPK5, EEF1A1, CD22, RAP1A, CLTB, ITPKB, RPS6KB2, VTN, CASP1, CDC25C, KCND2, PSTPIP1, PLA2G4A, DAG1, CDK2, IGF1R, ITPR2, TH, HDAC4, MX1, CFTR, GABRA1, G6PC2, ULK3, PIM1, MAPT, PDK1, MBTPS1, CACNA1B, KRT8, FGD3, APAF1, HDAC9, DAAM2, DPF2, JAM3, MAP2K2, SDC2, UBE4B, AMACR, ARHGEF15, VIL1, STXBP1, STMN1, NHERF1, SFTPD, MARCKS, COL7A1, RPS6KA2, POMC, NPPA, GABRG2, CDKN2B, BCR, HDAC5, GORASP2, ROS1, ABLIM3, ARFIP2, IQGAP3, F3, ITPR3, SNCA, IL22RA2, CAD, KDELR2, CEBPA, ADCY5, STK3, ARHGEF12, PTBP2, RIN2, CFLAR, MAP3K2, PPP1R12A, ISG15, SLC2A14, CDH5, CHAT, BIRC5, CDC42, PTGS2, TSC1, EIF4A1, DAPK3, GSTA2, MCL1, ITGA6, HSPA1A, ADAM15, TERT, SLC2A4, TNNI1, RASA2, DUSP1, PLCD1, PRLR, BLM, GPX1, DCC, PDE6G, MUC5AC, IL12RB2, OAS1, PCNA, GFPT1, MKNK2, RHOQ, CHP2, DGKD, NANOS1, MYLK3, DBNL, KHDRBS1, EPOR, FLNA, IFIT1, LASP1, TAB2, RASGRP3, ADCY3, ADCY1, ADCY2, PRKDC, ADCY7, MAP1A, CNKSR1, EXOC5, HAS2, SNAP25, CAT, PLA2G2A, RAB3A, TRH, MUC2, MAP3K13, RAD52, ZFP36, PLA2G10, DUSP16, PYGL, PIN1, LEF1, PRKCQ, MAP3K4, KCNQ2, WARS2, CAPN2, MED15, BCL2L2, PLA2G2E, HMGN1, VAPA, DGUOK, AKT1, ITK, ELN, SH3BP5, RPS27A, XIAP, PTS, DAPP1, MEFV, TAGLN, ADD3, DOCK1, ACTN4, CD19, CCNH, CAPNS1, ADCY8, BAIAP2, PPP4C, YWHAG, HMGN2, DVL3, ACTG2, PPP1R15A, GBF1, SNCB, RPH3A, RPL10, TANK, AKAP12, TSC2, RAD9A, ITGB7, PPP1R1B, EPS8L1, RAB6A, NEDD9, PRKAG2, IFIT2, PEBP1, IQGAP2, ADD1, CPT1C, EIF3J, CARD11, MAP3K12, CYP2B6, MDM4, ROCK2, SREBF2, AKR7A2, NOTCH4, F7, IL15RA, PPP3R2, NCF4, MYLK2, RPS6KA6, RAB5C, GIT1, STK24, ACACB, PLEC, ARHGAP5, EIF4EBP1, PEA15, KCNJ4, DIO2, THOC5, ACP1, TPX2, RAP1GDS1, SERPINB5, PPP1R9B, SPR, DIAPH1, OSMR, CAV1, RASGRP4, KCNA2, SIRPA, PLA2G3, PCK1, DEDD, ARR3, HNRNPK, FLNC, TRIB1, EWSR1, XPO5, SPRY1, WWC1, RPS6KA5, APLP2, BAX, CPT1A, PFKFB2, FYB1, IFNAR1, MUSK, ABLIM1, NEFH, RHO, KCNJ5, CNN3, HLA-E, S100A7, LIPE, SNAP23, GSK3B, CYP2A13, CAMK2A, PLA2G2D, HMOX1, BRCA1, PIP5K1B, ARHGDIB, DYRK1B, RIN1, LDB2, WARS1, FLG, CLTA, CASP7, RIT2, PPP3CA, TNNT2, ELMO1, AKT3, NOS1, GMFB, LMNA, IL12RB1, CARD16, ALK, TOP1, MID1, GADD45A, GJD2, RAP1B, PPP3R1, BAD, RGS3, DECR1, MAP4K5, MAPK8IP3, IL3RA, SOCS2, HABP4, FZD1, AKT1S1, RASGRP1, CCND2, PPP2R5C, FN1, MYL2, WASF1, GLRA1, CYCS, ARFGEF2, PAX2, PRKAA2, GJB1, SLC2A1, MLH1, NMT1, PTHLH, CCND1, KDELR3, RPS6KA3, PLA2G2F, GFAP, ARHGEF11, SLC19A1, NUMA1, PKN1, RYR3, CUZD1, IDO1, PLXNA1, MAPKAPK3, ATN1, PPIA, EIF4G3, HSPB8, NCF1, ADAP1, MYL3, GLI1, TOP2A, PHKA1, ATRX, PLOD1, RGL2, RRAS2, FSTL3, TUB, ARFGEF1, PLA2G4B, CYBA, DEF6, RAPGEF3, PTPN18, CD244, CRP, RGL4, ACTN1, IKBKE, PIM2, PDPK1, MYOD1, FHOD1, PLAU, MVP, PTPRA, PARP1, RRAD, PRKCG, PECAM1, MYRIP, MDM2, CYP19A1, STK4, PDE1B, MOS, RPS6, ULK2, SPINK1, TYROBP, HLA-A, PDE5A, FBLN5, GAD1, TAP1, SLC9A1, TP53BP2, IFI6, CAMK4, SLC4A1, WASL, PORCN, BLNK, SPRED2, IL22RA1, EPHX1, SNCG, ARPC1B, HOXC8, MAP3K11, IGSF5, IL18BP, PPP1R8, MET, ADAM17, NCOA1, HTT, FASN, SLC6A9, CCNB1, MAPKBP1
Column: 1752-0509-4-154-S13.XLS-Sheet1-RS2_list
Caption: not GR. Lists of genes within each hierarchy class is given in Additional file **13**  Additional file 13Additional Table 2. List of genes within each signaling hierarchy  Click here for file

Paper: PMC2992512
